Source: Rummagene, which extracts columns of genes from supplementary tables. Genes are given as human symbols even where the study used another organism, and not in the table's order.

Genes (21): GSTP1, PON1, FETUB, SERPINA4, SDC1, LRP12, A2M, PAM, SEMG2, C3, TPM1, CST3, COL1A1, DSTN, MTPN, PGP, SERPIND1, PGLS, TDG, GPLD1, BAIAP2L1
Column: JCLA-38-e25000.nxml-TABLE_2-Gene_name

Genes (11): C4BPA, CFH, GGT1, APOL1, C7, CLU, NEU1, CDH1, GM2A, SERPINC1, CDH2
Column: JCLA-38-e25000.nxml-TABLE_3-Gene_name

Genes (11): APOL1, CLU, A2M, GM2A, PON1, GPLD1, NEU1, CFH, SERPIND1, SERPINC1, C4BPA
Column: JCLA-38-e25000.nxml-TABLE_4-Gene_name

Paper: PMC10873681
